Paper: PMC6739357
Source: Rummagene, which extracts columns of genes from supplementary tables. Genes are given as human symbols even where the study used another organism, and not in the table's order.

Column: 41598_2019_49666_MOESM1_ESM.xlsx-Concordant-Gene_symbol
Caption: of hypertrophic hearts also revealed a significant down-regulation in the expression of ABCB7, COXIV, ATP5a**1**  Dataset 1
Genes (214): ABCB10 ABCB7 ABCC9 ABCD3 ABCE1 ACADM ACADVL ACOT13 ADK AGL AKAP9 ALPK2 ANP32E ARHGAP15 ARMC1 ATP5PB ATRX AZI2 BACH1 BCCIP BCLAF1 CAPN7 CAPZA2 CASP8AP2 CAT CCNG1 CD2AP CD69 CDC5L CEBPZ CHCHD3 CHD1 CHD9 CHORDC1 CHUK CIDEB CLEC2B CLIC2 CLK1 COPS2 CPNE3 CPOX CROT CUL2 CUL5 CYC1 CYCS DBT DDX21 DDX46 DECR1 DEK DHX29 DLD DNTTIP2 DOCK11 DPYD DYNLT3 ECI2 EGLN1 EIF2A EIF2AK2 EIF3A ELOVL6 EPM2AIP1 EPRS1 ERAP1 ERAP2 ERBIN ERCC5 ESD ETFA ETFDH FAS FGFR1OP2 GABPA GBE1 GFM1 GLO1 GSTO1 H1-2 HCCS HIBCH HSPD1 HSPE1 ICE2 IDH2 IFI16 IFIH1 IPO7 JAK2 JMJD1C KIF5B LARP7 LMAN1 LPAR6 LRPPRC LUC7L3 MANEA MAPK14 MBNL1 MCEE MMUT MRPL1 MRPL13 MRPL50 MSH3 MTHFD1 MTIF2 NAA15 NDUFS1 NDUFS4 NEDD4 NEMF NEXN NIT2 NMI NOL8 NOP58 NR3C1 NRIP1 NUCLEOLIN OGT ORC3 PDHA1 PDS5A PGK1 PHF14 PHF20L1 PHF3 PHIP PIK3CA PLCL2 PNN PNRC2 PPIG PPP2R5A PRDX3 PRKD3 PRP4K PRPF39 PSMA1 PSMA4 PSMC6 PSME1 PTER PXMP2 RABGGTB RAD21 RANBP2 RBM39 RECQL RIDA RIGI RIOK2 RIOK3 ROCK2 RPS6KA3 RPS6KB1 RWDD3 SACM1L SAMD9 SCAF11 SCP2 SCRN3 SDHA SDHB SDHC SDHD SERBP1 SKIC3 SLC25A11 SLC38A2 SLK SNX2 SP100 SREK1 SSB SSBP1 STAG2 STXBP3 SUCLG2 TARS1 TATDN1 TENT2 TFRC THOC2 THUMPD2 TMEM126B TOMM70 TOP2B TRIP11 TRMT10C TRPM7 TXNRD1 UBE3A UFL1 UGP2 UPF3B UQCRB UQCRC2 USP47 VBP1 VPS54 WASHC4 WWP1 YME1L1 YTHDF3 ZFX ZNF106 ZNF148 ZNF22 ZNF654 ZSCAN26

Column: 41598_2019_49666_MOESM1_ESM.xlsx-Discordant-Gene_symbol
Caption: of hypertrophic hearts also revealed a significant down-regulation in the expression of ABCB7, COXIV, ATP5a**1**  Dataset 1
Genes (96): ABCB7 ABCB9 ABHD4 ABHD8 ACE ADAM2 AKAP4 ARL2BP ASRGL1 BAIAP2 BSCL2 BTG4 CACNA1H CCNA1 CD320 CDK20 CDKL2 CHCHD6 CIRBP CITED1 CLDN11 COX6B2 COX8C CRISP2 CSNK2A2 CST8 CTNNA2 CYB5R2 DDX25 DENND2B DIXDC1 DNAH8 DNAL4 DNALI1 DPEP3 DPP6 EFHD1 EPHB1 FA2H GDF9 GPRC5B GPX4 GRK4 GSTO2 HSPA2 ICA1 IFT22 IQCE KATNB1 KIF3B KLHDC9 LDHC LIPE LRRC27 MMD2 MYH11 NME5 NPHP1 OVOL2 PACRG PACS1 PAK6 PARD6A PHF1 PHF13 PMFBP1 PNMA1 POMT2 PPP2R2B PRM2 RAB11FIP5 RALGPS1 RASAL1 RNF32 SEC14L1 SH3GL3 SIN3B SLC4A8 SOX9 SPA17 SPATA6 SPINT2 SPMAP2 SPPL3 SRGAP1 TBC1D14 TBL2 TCEA2 TCP11 TEKT1 TEKT2 TMED3 TULP2 TUSC1 ZNHIT2 ZNRF4
